Paper: PMC4457598
Source: Rummagene, which extracts columns of genes from supplementary tables. Genes are given as human symbols even where the study used another organism, and not in the table's order.

Column: v1.xml-Table_2-Target
Genes (5): CD33 PTPRC CD22 CD52 CD19
